Gene lists read by software from the paper's tables and supplementary files (Rummagene). Names were converted to human gene symbols, whatever the organism studied; row order is not kept.

Genes (14): HK2 IDH3G IFIT1 IFITM3 IL6 ISG15 LDHA OASL OGDH PGK1 PKM RIGI SDHB SLC2A1
Column: mmc1.docx-0-Names

Paper: PMC12814091
